Paper: PMC12627650
Source: Rummagene, which extracts columns of genes from supplementary tables. Genes are given as human symbols even where the study used another organism, and not in the table's order.

Column: 41698_2025_1140_MOESM1_ESM.docx-0-Gene
Genes (9): UBE2S, ATF6, EIF2AK3, NCR3, IL6, DDIT3, ERN1, GAPDH, HSPA5
